Paper: PMC4505843
Gene lists read by software from the paper's tables and supplementary files (Rummagene). Names were converted to human gene symbols, whatever the organism studied; row order is not kept.

Column: pone.0133422.s004.docx-0-Gene_nearest_gene
Caption: polymorphisms were ranked by |RASdiff| and the 113 markers with |RASdiff|≥13.0% are listed in **S2 Table**  113 single nucleotide polymorphisms (SNPs) with |RASdiff|≥13.0% in the pool-based genome-wide association study for intracranial aneurysms.(DOCX)  Click here for additional data file
Genes (56): NBL1 SGCD NCAM2 VTI1A DENND1A SYT9 DLGAP1 RXRG LHFPL6 KCNK1 DSCAM SV2B PCDH7 TMOD1 RNF220 SLCO6A1 TENM4 CDC42BPA ALDH8A1 MTMR10 CYP7B1 CGNL1 TMEM171 EBF2 SMOC1 ANKIB1 INTS2 SLC9A9 ENTPD5 CCDC89 GPR75-ASB3 TRIO FAT1 USP13 ADORA3 GFM1 ATP8A2 PLCE1 ARHGAP24 KDM4C ITK VCL TBC1D4 F13A1 SLCO4C1 UNC13A GIT2 HBG2 EVC2 TACC1 SMAP2 ECT2L RSRC1 DLG2 FOXP4 IL16

Column: pone.0133422.s007.docx-0-Candidate_gene_s
Caption: not detect evidence of association at previously described top GWAS findings (summarized in the **S5 Table**)  Top findings of genome-wide association studies for intracranial aneurysms.(DOCX)  Click here for additional data file
Genes (16): HDAC9 IQSEC1 RBBP8 EDNRA SOX17 EPM2A ANKRD44 ARHGEF11 HTR1B AGMO PRDM9 STARD13 ALDH2 LYPD6 FSTL4 CNNM2
